Paper: PMC12881016
Gene lists read by software from the paper's tables and supplementary files (Rummagene). Names were converted to human gene symbols, whatever the organism studied; row order is not kept.

Column: 11259_2025_Article_11027.nxml-Table_2-Investigated_marker
Genes (10): SOD3, PRDX2, TECPR1, UBD, TLR4, IL17A, PIN1, IER3, GAPDH, CAT
